Gene lists read by software from the paper's tables and supplementary files (Rummagene). Names were converted to human gene symbols, whatever the organism studied; row order is not kept.

Genes (862): ZFP91, ERAP1, PXT1, LAMTOR3, PCGF1, GLE1, TGFB2, ACTN1, TMPRSS11F, COLEC11, TES, EPB41L4A, STAG3, MFSD12, PIN1, TAS2R46, ZSCAN30, KCTD21, HS3ST3B1, NPSR1, ZSCAN12, CIAO2B, ARL5B, IDI1, SNAPIN, BLNK, VCL, AVL9, DDX11, PSPC1, CASP1, ALDH1A3, GCSH, CP, FAM13A, LSG1, RASAL2, ERBIN, FBH1, GALNT18, PRKAB1, SPRYD7, KPNA3, POC1B, ANKH, EIF4G2, THBS4, ST7, HNRNPUL2, ZBTB47, DPY19L4, SRGN, TMEM218, NFIA, TAFA5, MDGA1, SIPA1L1, DCPS, SLC15A3, GK5, TPRG1, ITGA4, GNB5, FAM241A, HOXB6, GALNT4, VPS33B, ALG8, PTPRG, RBM15, KIAA1614, TAS2R14, HAUS2, MAPRE2, GABPB1, JAM2, PIK3R5, WDR86, HOXA4, CAST, RUNX1, TSN, SYAP1, FCGR2C, PPP4R1, SHPRH, HAPSTR1, GAB2, BABAM2, PSMA3, LRRC37A3, TFPI, PAGR1, HINT1, ENDOU, SMUG1, SLC14A2, TAF15, APCDD1L, RPP14, EXOC5, RBM38, TRNAU1AP, LMAN2L, RHOQ, NDUFAF5, TXNRD1, PEX1, SMCHD1, MYO1G, AMACR, TNFAIP3, BCAN, CD109, FLVCR1, GJA5, ACKR5, SLC25A18, TMCO6, HS2ST1, CCR5, NGRN, ARHGDIA, AK2, ANKRD28, ABCA12, PLEKHG1, RNASEH1, PRKAG3, DISC1, ZNF275, IFITM2, GNG5, TEKTIP1, NDUFA2, STX6, STARD4, PLEKHB2, CADM1, TSPAN5, ZNF80, ESRRB, ZBTB1, C1QTNF3, BLOC1S5, SSH2, MYL9, MYO1H, RSF1, CERKL, PPFIA1, LPCAT2, ATP5MC1, INCA1, LIMS1, SNX20, MACC1, MOSMO, USP8, RAPGEF3, CTTNBP2NL, PRH2, COL6A2, C1RL, OGFOD3, POU2F2, APOBEC3G, MED14, HELLS, METTL25, TBXAS1, RARA, DUS4L, ENY2, DTNBP1, SESN3, NR2F1, HAUS1, COLEC12, SCNM1, SLC47A1, CYP3A5, KLF7, TSNAX, FKBP1A, TMX2, GJA9, FKBP14, RAB11FIP2, SCFD1, H2BC18, SPOPL, YAP1, CCDC59, MIA, ATP13A3, ATP2B4, RIPOR1, TRAF3IP2, CRIM1, GPATCH2L, MINDY2, SUGCT, MSL1, IQGAP2, SLC7A8, MYCBP, RASSF3, PRH1, AP5M1, ERICH6, TMEM11, TMOD3, SAT1, ECD, LAP3, ABHD16A, UBXN10, MCPH1, IPO7, SH3GLB1, RNPEP, ARHGAP23, LRBA, TIMM23B, BTG1, SLC2A1, CHD9, THAP9, PBX2, MAP3K2, RFX3, TM4SF19, IDO1, USP17L8, SV2C, ARHGEF33, HIF1A, LEMD1, ZEB1, PTPRM, PSMG1, RPAIN, OR2C3, TMEM191C, GALNT7, PLEKHA7, CSF1R, RNF7, NTM, TIMM23, GGCT, EIF6, CBY1, MRPL30, SOX21, EIF4ENIF1, MYO9A, CHD4, CFL2, ALDH1A2, DPH5, RAB4B, BRI3BP, MYLK, CDH11, OTUB1, NOP56, DNAH9, ACACA, NARS2, GALNT10, KCNMB3, FSIP1, MYO5C, HOXA3, WWC2, MTMR9, CARD8, OR2A42, GNPNAT1, COL5A2, POLR2M, BUD23, SRSF10, LIF, PFN2, FGF14, DPM1, TBC1D3C, LPP, PITPNB, SIKE1, CYBA, LSM1, ACSL5, DZIP1, ZGPAT, CUL5, MSRB3, TSHZ3, ZNF544, HIKESHI, UBFD1, ATG12, MYH1, TRAM2, ZSWIM8, P2RX7, RUMY4, HDAC2, GNG3, AEBP2, GNB4, CDKN2B, MICOS10, MOV10, GYPA, DOCK7, GNRHR, SPON2, TMEM44, PMP22, ERO1A, PRICKLE1, TNKS2, RHEX, CALB2, MXD1, POC1B-GALNT4, KLRK1, CD27, VCPKMT, LYN, PTPRD, RIPK2, MYH13, CLHC1, HOXB2, ANAPC10, DEMA1, BNC2, RO60, ACBD3, LGALS3, HYOU1, RAB2A, IFITM3, MSTO1, SNX17, ANKRD36B, DTL, EBF1, MKKS, LDLRAD3, IKZF3, ATP2B1, HOXA10, THBD, AP1AR, TRIM37, EEF1E1, ITPA, DHRS4, COX7A2, PIK3R3, GOLM2, IWS1, IQSEC3, SAP30L, UVRAG, MAP3K9, SRSF1, MALRD1, CCDC157, C1QBP, KLRC4-KLRK1, RABL2B, KIF1C, TMSB15B, CYP11A1, FOXK2, CCM2, AKT3, CLEC2D, PTPRE, ARFRP1, PDGFRB, CFAP100, TTC12, NUBPL, ASCC3, VEGFC, SAE1, RFX5, VAMP7, BSN, ACTA2, OTOA, MAP3K4, IFT43, HYPK, CDR2, OSGEPL1, COXFA4L3, CCDC13, WARS2, POLE4, DLEU7, SH3RF3, SKA2, PPWD1, RAB27B, UBR4, THADA, PPA2, APLP2, AFG2B, TBC1D8, MEAF6, ZACN, BUD13, LRP8, SLC39A13, CDK8, MIA2, EDNRA, GYG2, CERS6, FAM151A, CNTF, GASK1B, PDIA5, TMEM161B, PGCKA1, AHR, NOP14, ITGA6, EDIL3, SERAC1, HOXB3, CNN3, ANKRD6, SLC12A2, VCAN, TMPRSS11D, PPP1R21, USP30, TNFRSF6B, ETV7, BCL10, RERE, TAS2R30, SCOC, C3orf80, NREP, TMEM116, PPP2R5C, EGFLAM, SERINC4, SLC38A6, RTCA, BRD3, PHKA2, NUTM2E, FARP1, WNT2, OSMR, CHD2, THOC7, PDE5A, CD68, CRYM, TMEM233, SACK1C, COG5, HLA-A, TFB1M, TIMM8B, TAF1, MUC20, WDR24, MYH4, TMPRSS11A, RAB37, ENTPD1, PLK1, SDF2, NUP50, YIPF1, LEPR, ARHGAP26, PHF14, DLGAP4, RC3H2, PPFIBP1, FZD10, ENO1, PRKCH, DYNLT2B, RUMY2, PCF11, GCC2, LARP7, FBXL16, PBX4, FMNL1, CXorf65, AKR1C1, ABCE1, LMOD1, LCMT1, TNFAIP8L2-SCNM1, SPAG16, CSNK1A1, DGUOK, SUCLG2, CSF2RA, SEC31A, MVP, AKAP13, FOXC2, WDFY3, CNOT2, LATS1, ZNF451, SOX15, TMEM62, ADNP, PTK7, RASGRF2, TRAPPC8, USP24, BNIP3L, SP2, FHL2, PDPK1, DFFA, TNR, EP300, RNF175, PDLIM3, STEAP1B, CCDC60, ASH2L, IGSF6, LOXL1, ANKRD44, ARHGAP42, HEPHL1, GORAB, BAG4, DNAJC25, STAMBPL1, DYNC1LI2, EPHA1, MEF2C, DNM3, SPON1, BID, CDH13, SENP5, MZT2A, FAS, SERPINH1, RAB40A, RAD1, WDR11, VIM, ZNF263, DR1, CLDN14, STK4, ACOT11, DCST1, RAB5IF, TAS2R13, CREB1, BSCL2, CRHR1, PPIE, ZNF407, HSPBP1, LOXL2, CD58, DMXL2, NSUN2, MYH2, ADAM9, HEATR5A, MTPN, SERF2, MAGI2, NFATC3, LMF1, DGKA, TAS2R31, MKLN1, IER5L, RNASEH2B, KLRD1, DNAJC25-GNG10, RAB18, SLC3A2, SLC30A4, CCN2, PPP2R2A, ATF2, HEBP1, USP17L3, WT1, TMOD4, ARHGEF5, PANX1, LIPA, NABP1, ITGB3BP, NR6A1, ST3GAL1, ASAP1, HTR2B, ASB13, CNOT10, SEPTIN11, PRKRA, UBE2Z, SDCBP2, RNF32, ZEB2, ANKFY1, FSIP2, CHURC1-FNTB, ACAT1, PGM5, ALX3, GALNT3, C2orf81, PSMD1, TYW5, GSK3B, FCRL3, GAREM1, MARVELD1, FBXL13, TWSG1, CRIP2, ZNFX1, SCN8A, TMEM41B, NQO1, PAX8, BAZ1A, C14orf180, E2F3, C3orf38, PCP2, NEXN, XAF1, ZNF18, TAS2R43, GAS7, RHOBTB2, BDNF, TFIP11, IL6ST, EXOC7, RFPL1, ZGRF1, ANXA2R, SNAP23, FAM135A, LARP6, UBTF, MICOS10-NBL1, BBS4, PRKACB, RABL2A, FAM111A, BLOC1S2, MRPS14, NKTR, TAS2R41, SVIL, PCBP1, SLA2, MAPKAPK5, LY6E, FASTKD3, INO80D, TM4SF1, TBC1D22A, MTRF1, MYH8, CARD16, TUBA4A, FBXL19, HAS2, KLHL6, SEMA6A, ZNF566, SLC9A7, HECW2, HAND2, GPRC5D, HMGN3, MED15, CFTR, DENND3, CNBD1, UBE2L3, ZYX, POPDC3, PRR29, MUC12, OR2A1, MRPS30, LIPI, ENC1, IKBKB, SASH3, THSD7A, GMEB2, FCGR1A, GLYATL1, CCDC180, TAS2R50, PET100, PCED1B, GPX2, SSPN, HOXA2, AFAP1, PACRGL, EXOSC10, PVRIG, ZNF280D, GYPB, SLC6A17, GFOD2, RPH3AL, LBX2, LIMD1, ITGB1, SNRPB2, SMAD1, MNT, MAZ, SLC44A3, CCRL2, HTR2A, IL16, MPDU1, SETD1B, JMJD1C, ITGA1, NR2C2, GATAD1, ARHGAP44, ST3GAL5, GDE1, FOXD3, UST, TBC1D3H, JPT1, VNN2, SYT1, PDK1, PARG, TTN, TENT5A, MMP2, GNPDA2, PHF21A, LHFPL6, ZNF513, SLC16A1, THBS3, PIP5K1B, TAS2R60, ZFPM2, LYZ, GHRL, POT1, ADAMTS17, ITPRIPL2, CD164, FNTA, SH3PXD2A, DEXI, ARL6IP6, PATZ1, SBSPON, SELL, AGPS, CMPK1, LSS, JAZF1, STXBP5, LDHA, DLGAP1, PTPRK, STX18, ZC3H12A, NPIPB3, CDC27, MAMDC2, C16orf46, DAAM2, INTS7, TIAM2, PRR4, WDR81, ANKRD34C, TRIM39, NR2F2, PIP4P2, SKAP1, NKAPD1, NUP88, EPS15, NPNT, XIAP, COG7, PIGA, TSPAN4, LPIN2, TMEM132A, HOXB4, BACH1, IFNAR2, CCNDBP1, ABCG1, SYNCRIP, PDSS1, INTS9, VPS13C, MMADHC, LRRC8C, PFDN1, LIMD2, FIS1, RNF139, OTULIN, MYH11, ITPR2, LAMA2, ILF2, TAS2R19, RPL30, ADAMTS9, RCHY1, TAS2R20, CCNB2, DMAC2L, ERICH1, IL2RA, HPS3, METTL9, MDM2, TUBA1B, IQUB, HOXD3
Column: mmc4.xlsx-up_a_vs_b-Unnamed_19

Paper: PMC9679386
